Gene lists read by software from the paper's tables and supplementary files (Rummagene). Names were converted to human gene symbols, whatever the organism studied; row order is not kept.

Genes (6): KEAP1 PTGS2 PPARG CTSB APP IGF1R
Column: 40360_2025_1029_MOESM1_ESM.docx-0-Target_Name

Paper: PMC12625312
